Paper: PMC12721125 (part 86 of 164)
Source: Rummagene, which extracts columns of genes from supplementary tables. Genes are given as human symbols even where the study used another organism, and not in the table's order.

Column: peerj-13-20467-s006.xlsx-c5_go_v2023_2_Hs_symbols-Unnamed_262
Genes (668): CSF3, PPM1F, TSPAN6, CLU, IFNG, SLC9A2, DNAJA4, SLC1A1, MT-ATP8, DHX32, CHTF8, PPP1R21, PPP1CC, DR1, GJC1, GDI2, SNX6, MID2, MCTP1, FSCN1, JOSD1, F8A3, WWTR1, IFNB1, MYOG, FKBP1C, MVP, DSC1, RAB7A, MYOZ2, TCIRG1, NCKAP1L, CPLANE2, LRFN2, CYSTM1, PHACTR2, PRNP, PRELID1, TPBG, DVL3, VHL, KANK2, PIK3C2B, KAT5, LRP4, GREM1, MSX1, EIF4EBP2, CSRP3, MAGEL2, DCAF1, DCSTAMP, FOXC1, TUBB1, RIPK3, MECP2, SMO, SGPP1, GBX1, LIPA, HIPK1, TFRC, IFNA13, PAPPA2, VCAM1, SGTA, SNX4, FABP5, FAAH, FZD5, TRIM13, F10, RBM44, ZCCHC4, STYX, KHDC3L, TRIP11, P2RX4, PRDX2, NCAM1, MARCHF1, DACT1, PRPF31, SEMG2, DVL1, TTF1, XRCC3, DHX9, TRIM2, RAB13, SCARF2, PRPF40B, SMARCA5, SPINK5, MFSD8, TNFRSF1A, IDH1, SLC25A13, CENPE, SOX2, MLH1, DBNDD1, PCSK1, ICAM5, USH1G, HIF1A, KCNK4, FOXM1, RASA4, TIAM1, NUS1, RGS3, FFAR4, TBC1D7, FBXO11, HOXA2, SERPING1, RIPOR2, CEP131, CD300C, TRMT1L, NKX2-5, LAPTM5, MYO1C, RNASE7, UCN3, IL2RA, CSN2, CDO1, IMPACT, CD86, PLCB2, NUP62, DNAH2, HARS2, RUBCN, PEX5, MYO3B, UTF1, GEN1, TIRAP, CD14, TCAP, MVK, PPP1R9B, GSTO1, PTPRO, OR2G6, CAT, HLA-DQB2, HMGCS1, HPN, CLEC11A, STOM, PDPK1, FGF7, SMARCA4, SCGB3A2, SDCBP2, H2AB2, NOG, DLX5, NFATC1, POLA2, UCN, ESR1, SLC39A2, ITPR3, GPRC5C, PAK1, CST3, EML5, KIF5B, REST, KHDRBS3, SEMA6A, WASHC2A, HTR3E, OGT, PLAA, DSCAM, UBE2D1, EDN2, CSH1, MRPS14, RRM2, SMARCE1, NPPA, ERBB2, HUS1, CYP26A1, TUBB8, TRPV4, SGPL1, NIPSNAP1, CDK3, CEP192, UBA6, LEP, FXYD3, CDCA5, RCN3, TLE4, PRKCZ, FBXO5, CASK, GSK3B, SLC6A4, HRNR, EPHA4, SESN3, CDH7, FBP1, ULBP3, SCNN1A, TOP2B, NR3C1, QSOX1, DCTN6, NIPSNAP2, IL20, RWDD1, RNF41, NOTCH2, PRAM1, RS1, NFKB1, PPARG, RNF6, NAA80, CHRND, NRDC, KCNQ3, ZNF19, SYBU, DNHD1, KDR, CDIPT, RRAGD, PELI1, GLS, GKN2, SLC22A8, RELN, INHBB, LYN, INPP5K, DRC4, SMAD7, MMS19, LST1, GPAM, SYNE4, HIF3A, FCSK, PRKG1, EME2, DYNLL2, CD200, FPR1, COPS6, DCTD, EIF2AK4, FGD5, FGG, COTL1, EHHADH, UQCC2, EFCAB9, FCGR3B, PPP1R2B, CMTM2, PLEKHF1, HUWE1, INPP5D, PCK1, TSSK1B, KLHL40, SLC27A3, ATCAY, CNIH4, MDM2, CISD2, MAP3K13, CMKLR2, SLC2A3, RPL15, DAPK3, SRPX2, LIAS, NME1, PKDREJ, MYO1G, PRICKLE1, USP33, PSD3, CEBPD, HMGB1, PASK, RNF148, DRD4, KCNK13, DSC3, PTPRD, DCTN2, SPSB2, SLC27A1, GALP, TRAF4, GSTM2, CILK1, PRMT2, DNAAF1, IFT140, CFI, PPP1R3D, ROCK1, HHEX, NSMF, WNT3A, KCNC1, CHMP4A, CREBBP, TIMM44, NAGLU, LIG4, THBS3, LGALS9, SMC3, ZNF692, KRT12, CREB1, MAT1A, RACK1, CALM3, TRAPPC2, LMOD1, SUCLG2, SFRP2, CSNK1A1, CLVS2, HDAC5, OFD1, ITGAM, SHANK2, ITSN2, FHIT, SERPINE1, MYADM, LGALS1, NPFFR2, EED, HIF1AN, PRKCI, SCG5, FLT1, RCAN3, ZAR1, GPRC5A, NFKBID, PIK3CG, CLASP2, TBC1D17, KLHL22, PHGDH, CCL19, SND1, MARS1, PRKCD, DDR2, GDF2, MAPK8, OR4F16, RNF113B, PANK2, HOMER2, CHRFAM7A, IQCN, MYH8, CFHR5, ITGA4, CXCR4, NCDN, SIX2, WASL, JUP, IHH, CCZ1, SCN3A, FADS3, STON2, KIF5A, SLC7A8, MYOF, ERG, OR51B2, PARP14, OPN1MW2, KIF16B, FAM171A1, HRG, FBXL2, PABPC1, DCTN1, RAB4A, MTOR, SELENOF, CAMK2D, PPP1R10, CX3CL1, TAF11L6, PRKAR1A, MMP16, SPN, MAP2K4, HOOK3, CFC1B, FANCD2, IL10, DLEC1, PUM2, FKBP7, OR4K14, DHX36, SLC46A2, HECTD1, EHMT1, MCOLN2, NME5, F11R, MRPL44, DYRK1A, CHM, TUBB3, RSL24D1, GTF2F1, PYDC5, F2RL1, NADK, TET1, TRIM37, SMYD3, UGT2B10, CHRNE, HEXIM1, FCER1A, DRC1, SLC15A4, CRABP2, SLC24A5, GATA3, DNAJC1, MAP2K6, TSPY1, FGF2, GTF2H2C_2, CYP2U1, SYK, PTBP3, RNF111, GAMT, CASP9, GNB4, MT1G, NGFR, ZNF618, GPRC5B, NPNT, YIPF7, CST8, PPARD, CCN6, BCR, CCN3, IST1, CHRNA2, EZR, FBXL15, SCN2B, ENC1, FBXO25, HTR2A, FASN, NES, TREM2, PPIL6, ZDHHC11, FGR, FZD1, GLG1, OR51V1, NTNG1, CDC73, NTRK1, SETD3, NUCB1, TANK, TBC1D20, FMN1, GPBP1, FASLG, FSTL3, MICALL2, MAVS, SETD2, NCOR1, SLX1A, RHOA, IL6R, NOP53, STEAP2, FOXS1, KPNB1, NF1, PABPN1, IL4, ST3GAL2, SOX9, CUL7, CDK5R2, SERPINF1, LANCL1, KCNE3, DOCK10, TNXB, POLR2J3, KCNA10, EDN3, HSP90B1, KDM3A, PLEKHA3, IGHMBP2, SLC25A16, MRPL32, DOCK11, DRD3, LMO4, HTR2B, ZFPM1, MYL9, MUSTN1, LAT, CLCN3, SLC25A4, CXCL17, FLNA, EGLN1, COX8C, GABRA3, SLC10A4, DNASE1L3, MAX, MMP14, NSUN2, HSPA4L, CXCL2, FCHO2, IKBKE, VPS13C, MAPK3, SPARC, PPM1E, VSNL1, SLC51A, MCF2L, KCNQ1, CD40, SGSH, PAIP2B, WASF3, FGF19, JSRP1, NAA60, CDSN, GALNT5, CRMP1, TERT, CNGB3, KAZN, LACC1, SNRNP27, CFAP157, MSH6, PMAIP1, STX17, SORCS3, GLRA2, WNT5A, NR4A1, HMG20B, SPG11, SHH, GSTZ1, FAT4, INPPL1, ERBB4, KIT, NRXN2, DCN, SYN1, HSPA1B, SULF1, SWSAP1, RBM42, SIRPA, CALM1, FKTN, MGARP, GRIN1, SLC7A1, PTPMT1, EPHB1, TAOK3, ELF5, PLCB1, GCNT2, GDI1, CEP120, TMEM106B, FBXL7, EXO5, LCMT1, NALF2, SCIMP, KCNJ3, PIP, YY1, MAP1B, CHRM1, SLIT2, SHROOM1, CLCA4, CLEC7A, CCNJL, IL1B, PRLR, DUSP22, MBD6, MZT1, SEC14L1, STAM, EXOSC3, SNX3, DYNC1I1, DAGLA, PTK2B, ZNF703, KEAP1, FADS1, CNTNAP2, VAPB, LHX2, KLRC4, MEIOC, H2BC6, STX12, MBP, TUBG1, CEP97, PROX1, PLA2G2A, CHRM4, SCNN1B, TGFBR2, LTC4S, H4C11, KCNQ2, PTPRC

Column: peerj-13-20467-s006.xlsx-c5_go_v2023_2_Hs_symbols-Unnamed_263
Genes (654): UCHL5, TMEM163, GTPBP4, CAMK2G, RPF1, DCAF11, VSX1, PANX1, NCS1, TRIP6, CLEC16A, SAMSN1, TSSK4, ROCK2, CYP26B1, F2, SOCS3, SCNN1B, KCNK5, FADS6, GALNT6, DDR2, NCAPD2, RAB4B, CDK13, USH2A, H2AB3, CHRNE, IL4R, TRAPPC2B, NUCB2, XCL1, TUBB4A, PER2, HECTD3, CCN4, ZDHHC11B, KCNK15, RBM47, VCP, ZCCHC7, JAG2, SIM1, SPN, MAP3K14, DHH, CDH8, SPP1, LTF, SRI, EIF4E2, PDPK1, STXBP1, EML6, PSEN1, SART1, SETDB2, MIEF1, DOCK7, SEZ6, SIRT6, UGT2B11, NTRK2, PRP4K, SLC39A7, TTBK2, MAPK14, MET, CCNB1, FOXN3, CD40LG, MEN1, POLR2K, SLC27A4, GPRC5D, REST, CREBL2, SLC25A17, INS, PPP3CA, STX19, CPEB1, CUX1, DCTN3, CLCF1, KLF2, DSTYK, SFRP1, NKD2, CCL2, SLC2A5, DYNC1H1, KCNQ4, CLPS, FLCN, IGF1R, CAMK2D, CCNK, TFAP2B, PPARG, ITGB2, NR4A2, ZNF16, SCIMP, SYNJ2, GRIN2A, SLC10A7, WASHC2C, HBS1L, CFAP206, SLC25A5, LMOD2, HSPA1A, CYP2W1, LYPLA1, XBP1, FBXO31, FBP1, NTNG2, GDF15, SMARCA2, TBX3, FSIP2, FGFBP1, PTPRS, RGCC, THBS4, EIF2S2, MCU, TUBG1, CTLA4, COL2A1, METTL1, SYNE1, TCHP, KHSRP, FBXW11, PIK3C2G, GBA2, PRKCB, HINFP, MYH1, FN1, OR52A1, DYNC1I2, PSME1, PCLO, HSPA2, TIMM50, FCER1A, NLRC3, MYO5A, NOTCH1, PLA2G5, MMS22L, DHX35, FBLN1, PPP1R3E, PARD3, PRICKLE1, RXRA, RAB27A, DSC2, NAIP, CAT, NADK2, SLC51B, IFI16, SMYD1, CHRNA1, GAS2L1, CHMP4B, MECP2, GNLY, FBXO6, FUT1, STON1, SNRNP35, GDNF, SHH, ZBED6, ETS1, RUVBL2, CEACAM5, SSB, ST3GAL3, PRSS1, SPRY2, TULP1, LIPH, HNRNPU, ENOX1, USP20, TECPR1, SIDT2, MYO1D, SUPV3L1, GATA4, PRKAR1A, FGF2, RPL3L, HAMP, PRNP, ERGIC3, KLKB1, FBXO15, UNC13D, PITRM1, MSX2, TOX, IL12A, CDA, CPNE1, PHF10, CHRM5, ZNRF3, LGMN, STARD13, EPHA5, PTCD2, PTPN6, LGR4, MYL1, HVCN1, CAST, PAF1, GLS2, MZT2A, IFNA14, MT-CO1, KDM6A, SIX4, RAMP1, SETD6, HAPLN1, LAPTM5, GLIPR2, CEP63, SHANK3, CD24, MMP2, NFE2L2, H2BC7, WDR54, TRMT2A, MOSPD2, HOMER3, ESR1, RNGTT, SIAH3, DSG1, DOCK10, DTNBP1, SLC9A3, MLLT11, DHX58, TDP1, PRTG, DACT2, PRPF39, TIAM2, LRFN3, PFN1, GLRA3, PLCG2, LBP, LRIF1, PUM2, F11R, SERPINE2, RPTOR, KDR, KCNA1, EIF4EBP3, PRXL2C, SOX30, CRACD, RPL23A, NCAM2, VNN1, NTF4, SLC22A9, ENC1, EPHB2, DNMT3A, P2RX5, OPHN1, PLEKHA8, CD109, RNASE8, MC1R, OPN1MW3, FABP1, SOX2, PRKCE, RAB8A, VWA2, GPRC5B, CNGA1, RNFT1, EXOSC5, CRPPA, IL2, HSP90AA1, CDK4, LHX3, SELENOS, LIF, DYNLRB1, FAXDC2, GNB5, PLEKHN1, SLC25A14, DLX6, FA2H, HSPA1L, FLNB, GABRA4, EGLN2, ELK1, NPR1, TRAF5, H4C12, GUCY1B1, CHRNG, ZNF20, FBXO3, GPAT2, DBNDD2, RAC1, KIF5C, DCX, GET1, PINK1, TAF11L7, KNSTRN, MTOR, DDX3X, INPP5F, HMGB2, LGALS9B, JPH1, FLAD1, SLX1B, HMCN2, FDX1, SRGAP2, TARBP2, GBX2, HOXA3, TCF21, MAP1A, CX3CR1, GJD2, SCGB1A1, CSH2, ZFP64, FLNA, FKBP1B, GARIN1A, RBM46, NKAIN1, SEMG1, IL10, STYXL1, MSX1, CDK5RAP1, DCD, SCP2, LRP8, TP53, CSNK2A1, NBN, MBD5, DOCK6, KIT, FGA, PRKD1, TRARG1, ZAR1L, RAD50, MARCHF11, CXCL6, SLF1, OR51B4, TRPC5, DZIP1L, PYM1, PYHIN1, MAP2K5, TWNK, GAB2, ATF3, SMYD3, FCHO1, PARP9, SLC8B1, COPS7A, NCK1, TCIM, TNFSF18, CYFIP1, OPRK1, SLIT2, TGFBR3, NF2, FOXC2, MALT1, CLDN1, DRD4, DNAAF3, OCRL, MBTD1, CTNS, NPPB, RNF149, TBC1D2, CNOT1, MLH3, HSPA5, HHIP, SERPINE1, IL2RG, OGG1, DRAP1, CTBS, NFKBIZ, VGLL1, TRPC6, KLRC4-KLRK1, MRPL33, IDH1, CMTM3, HSD17B4, DMBT1, CAV1, IL21, SHROOM2, PRKACA, REM1, CRIPT, CHTOP, IRAK4, UTS2, PTEN, GNS, HUS1B, DMC1, SNX6, HIP1R, HEXIM2, CNNM2, MICAL1, KCNC2, CEBPE, PTGS2, MYD88, SH3BP1, FPR2, NAGLU, CENPH, FBXW7, NLE1, ZNF675, PIBF1, CLGN, TLE5, CD151, GREM1, DBH, TGFB1, SIRPB1, TRIB1, FKBP1A, NME2, ENPP7, NEUROD1, TFDP1, GUCY2C, INCA1, DUSP3, SLC4A1, CXCL3, PACSIN2, OR4F17, KCNE4, TLR3, HPRT1, CNST, TCP1, PIK3R6, OBSL1, CDT1, MAPKAP1, HDAC9, CTNNB1, ZFPM2, CSNK1D, MYOZ1, HIPK2, E2F1, SCNN1A, ARK2C, DDAH1, KDM4C, JADE1, MRPS15, SERPINH1, NR5A1, TBC1D8, OR2H1, RRM2B, PPM1F, HLA-DRA, MCAT, PHACTR3, CFLAR, PAIP1, SLC10A5, EDN3, DNAJB11, PLCE1, FCHSD2, RTKN, FSTL4, NEDD9, KCNQ3, CETN1, LEPR, SNCA, PPP1R12A, NCOR2, SMC4, EGR1, SGMS1, SPON2, DDN, PREX1, INSR, IFNE, SHTN1, EXOG, DBNL, FZD3, NCF4, MCOLN3, GTF2A2, CEP126, PLCB3, FXYD4, FLT3, PRKCZ, IZUMO1, GRHL1, NPM1, CLCC1, IFT172, SLC25A23, HMGCS2, HSPH1, POM121, UBE2I, PAK2, KBTBD13, EFHC1, SP1, LCN1, VEGFC, FAF1, KTN1, LILRB1, F2RL1, PPP4R4, FAF2, JOSD2, PLA2G2C, DNAH3, MRTFA, PAN2, TAF3, NPTN, SMO, LAT2, IHO1, RASA4B, SLC25A2, FGF8, TRPM4, CFI, PRKG2, VCAM1, PML, LGALS3, MYLK3, CLIP1, CDCA8, MERTK, SNAP25, SOCS1, RAB38, CD300LF, LAMA1, RGS4, GTF2H4, FAR1, DRC3, ITGB1, HTR2B, PROM1, MAPK9, SOS1, DNAJC3, MYOM2, TEX11, PRDX3, KCNA2, TSPY10, TUBG2, SDK1, STX1A, PCSK9, ERBB3, CALM2, TRIM14, CHML, ZFPM1, NLGN1, PEX13, KIAA0319, KAT5, DCTN2, MARS2, FARP1, KIF17, RHEB, CMTM6, EEF1AKMT4-ECE2, SCN3B, FCGR2B, PATZ1, STX1B, OR4K15, KMT2A, GHRL, TYRO3, KHDRBS1, MAP3K10, SPSB3, CHRNA3, NRP1, NREP, FGD6, BCS1L, NME8

Column: peerj-13-20467-s006.xlsx-c5_go_v2023_2_Hs_symbols-Unnamed_264
Genes (652): MYORG, DACT3, TSLP, EDNRA, P2RX6, TEX12, PREX1, FOXD1, RGN, LEPROT, HCN1, SERPINA1, GATA1, SOX4, PRPF6, SOS2, CDK5RAP2, KDM5D, HNRNPR, TRIM15, PRUNE1, PRKX, FZD4, NKAIN2, FBXO32, JAM2, DHX36, KDM8, KCNA1, MYL11, TASOR, PALM3, PEX5, CREBRF, LGALS9C, CFB, SHISA7, LRP5, PROX1, SREBF2, MEAK7, PKM, DCSTAMP, SEZ6L, SLC25A27, FAH, USP33, LRRC4B, SLX4, MAP2K6, TKT, NFATC2, NFATC4, PUF60, DYNLRB2, FEZ1, LAT, OSBPL1A, SLC25A18, MAX, WFS1, HMGB2, LMX1B, MN1, OR4F21, SEPTIN2, CXCL10, MAPT, SUPV3L1, SDHA, TAF11L8, HERC2, HPX, MCM3AP, FECH, EGF, PTPRT, NAPEPLD, SFRP2, MIEF2, DCTN4, MTURN, DUT, MELK, E2F2, PRKD1, NCSTN, MYD88, FABP12, CLCN1, FCF1, SDK2, KIN, CHRNA7, IL4, IFT52, KISS1, KCNQ5, TIMM10, SYK, KIR3DL1, TMEM165, IL12B, LILRB2, TREM2, FLT4, UNCX, UGT2B15, SERPINB4, FCGR1A, CHRNA4, CHRNA2, MRTFB, PAK1, DNAH5, FGB, NUDT1, SLC2A8, RASAL1, DRC7, SLITRK5, PKLR, NPR2, NOTCH1, OR4K17, NEUROG1, GLRA1, GPC3, TYROBP, PARD6A, LIPA, INPP5K, RALB, KCNA3, TUBGCP2, TGFBR3L, RPF2, SLC27A5, FCGR3A, NF1, PRKCE, ST3GAL4, UBE2L3, USP17L2, ILK, CTNS, DHX58, TP53, RBM10, SIRT7, GPD2, CFP, IL36B, IL11, CDK1, CCNO, NDRG4, FGF20, CSNK1E, PPARGC1A, SRC, FBXW11, PPP1R3A, CHRNA3, INTS1, PGC, SIRPG, KLRC1, TLR2, SEMA4D, SMYD3, SLC22A1, PRKCD, MIB1, IGF1, STX1A, PLCB4, DHX9, VPS35, TCF21, SHH, MAP1B, VGLL2, NLRC5, SLC5A3, WDFY1, PRDM1, SOX10, FOXN1, NTRK3, TEX264, OBSCN, LIN7C, MAP3K15, WDPCP, FKBP1B, SLC25A23, NKAP, DOCK11, LRRC4C, HRH1, TBC1D20, CYP39A1, NDNF, ROCK2, CLPSL1, MFN2, FBLN2, HK2, GDPD2, PLEKHJ1, KCNA5, PLEC, PAXIP1, METTL4, GAB4, PRKCA, HNRNPD, KLRD1, RNF150, STON2, GLRB, FBXO7, KCNE5, PFN2, FGF2, NDEL1, UCHL5, GREM1, CNGA3, UTS2B, MC4R, GNG10, MAU2, MCCC1, STAT6, GARIN1B, CBR3, FBXO17, EBI3, FARP2, PIK3CA, KCNC3, CHMP1A, GRM5, NRG1, GCC2, GALNT7, ATF4, FAM107A, PPP3R1, RHOA, LHX1, KCNQ4, GRIN2B, PJVK, HEY1, LAMB2, F2R, TUBG1, CPOX, FLT1, NCKAP1L, HAPLN2, MTA1, ZDHHC12, IL23A, RNASE9, RPS6KB1, GHSR, VDR, RBM48, NCK2, HSP90AB1, RAC2, GUCY2D, COG1, LIG3, CXCR4, RPS15A, CDH9, CTRC, CAT, PARD3B, TIGAR, MNAT1, DTNBP1, CTNND1, PTH, COPS7B, HPCA, CAPN1, BDH2, CD2AP, PHPT1, ROBO1, TLR4, EHMT2, CAV3, EXOSC10, CMTM5, SPRY2, CIB2, FOXA1, SLF2, EPHA6, CEBPG, LGR5, MAP2K4, TUBG2, IL12A, FOXO1, RXRB, MZT2B, CUX2, PRKCQ, IGF2, WDTC1, JPH2, HAP1, MAPRE1, SCN4B, TTC29, SNAI1, RAB8B, TP53BP1, ZAP70, LGALS9, CCR7, IRF7, RAB5A, GLUD1, MARCHF2, GATA5, SIRT3, TAF3, DDB1, ZNHIT3, FLT3, NR2E1, TRMT2B, NRBP1, OR51B5, ITPKA, HSPA1B, CCR1, CRIPTO, NCAPD3, CD163, CALM3, SPAG5, RUSC2, PLIN5, HABP4, EZR, VSIR, FER, CLOCK, FGFR2, RARRES2, FCN1, GTF3C6, CPAP, RASA3, NRROS, CETN2, CRB3, MMP9, PIAS3, POLR2L, DCTN3, FBXW7, CNNM4, NLK, STAT1, NADSYN1, IFFO1, KIT, SSPN, KCNK16, IL5, CYP4V2, SCNN1D, SIRT1, TGFBR1, SRF, HOMER1, GPCPD1, HSPA5, LIPI, GDF6, GZMA, CRTAC1, CNGA2, TRIM11, KLF4, RTN4, HECTD1, NOTCH2, SLC10A6, RNFT2, IFNB1, OPTN, HTT, PCBP2, HPRT1, KCNK6, SPRR2A, KIF18A, DRD5, MECP2, SIM2, MAP3K11, PAN3, FLVCR1, LYPLA2, NIPSNAP2, KMT2A, PLXNA3, HSF4, HTR7, FPR3, FGF9, MYOCD, DOCK4, ENAH, NCCRP1, CDC123, DNAAF4, TBC1D8B, ERLEC1, SLC9A4, TRPS1, PSME2, HSPA4, INS, PTPRC, RAMP2, EIF4ENIF1, MRPL34, HLA-DRB1, ZFPM2, SFRP1, SEMG2, SPSB4, SIN3A, CRIM1, DYNC2H1, KIF26B, F3, UBE2C, FASLG, SERPINE2, SERPINE3, DOCK7, CD24, COL3A1, PAK3, CHRNG, ITPR1, FXYD5, PSMB10, DRD2, SLC25A21, DHX38, DDOST, STXBP4, NAIP, SGPP1, PDE3B, HSPA6, OS9, DMBT1, SLC7A11, DSC3, METTL14, FBXO4, KCNA10, ESRRA, FMR1, IZUMO1R, STYXL2, TUBA1A, CRHBP, SDR42E1, FUZ, H4C13, PPIA, ELANE, DYNC1LI1, SAG, SCN4A, MICAL2, NLGN2, CSHL1, OPN1SW, DCAF12, SBDS, SNRNP40, NUMA1, JADE2, SEC22B, FGF1, DUSP22, KDM6B, TEKT1, GDF7, DYNC1H1, GABRA5, PTK2B, CXCL5, DNMT3L, NKX6-1, DSG2, CGA, RAB11FIP2, IK, PIK3C3, CLDN19, DND1, ZC3H12A, SPHK2, TNK2, MND1, HIVEP1, DCST1, EFHC1, SLC35D3, ELK3, KNTC1, TIMM8A, TDP2, EPHB4, IQSEC2, KCNK4, CEACAM6, SACM1L, USP45, SOCS5, RPL24, SLIT3, INSR, CD36, FLT3LG, SLC19A2, MEIOC, CRK, ZNF703, TGFB1, ENY2, PPP2CA, ZIC3, SMARCA4, LGALS3BP, HIF1A, PRKDC, KXD1, HOXA4, RBM47, MYOM2, DPYSL3, SHROOM3, TCL1A, STX1B, RFPL1, CNOT2, PLAT, MT3, SLC2A4, RGS5, EXOSC7, SPC24, ENOX2, CEP131, SORL1, H2BC8, FAR2, EPHA4, INSL3, SIRT6, CTNNB1, LYAR, CLN3, CDK5RAP3, CD46, MYO1E, TLE6, ZNF202, CDH13, KNG1, OR2H2, SLC9B2, PRKD2, WNT3A, ITGAV, OPA1, EIF4A3, MYO5B, CYP26C1, LEP, IFNG, CHUK, DEAF1, LMOD3, UBQLN1, NUMB, SLC23A1, TRAPPC2L, SIRT2, RAB21, NPPC, HYAL1, MSR1, MT-CO2, TEAD2, PSEN1, MRPS16, ROCK1, PRKAA1, TSPY2, NR4A3, CEACAM1, NSMF, MDK, DDRGK1, GRHL2, CDK5, PLA2G2D, CTC1, CCL20, MYH10, MDFIC, DBNL, PRKACA, CLINT1, CFAP221, DMRT1, GET3, TWF2, OPRM1, PRSS2, GNAI3, CHAC1, TFDP3, TRAF6, IFNA16, ERBB4, DDR1, STBD1, PAQR5, PCTP, FAF2

Column: peerj-13-20467-s006.xlsx-c5_go_v2023_2_Hs_symbols-Unnamed_265
Genes (650): PGLYRP1, HCN2, SYNE1, MYO1F, FZD6, PRKACB, FGFR1, PRMT2, DUSP1, FGFR2, TESC, LGALS9B, TECTA, DOCK5, ID2, KCNMB1, PRKCD, MTTP, ROCK1, OR4F29, PPP2R5A, RAB8B, KRT8, PDCD10, PTX3, CD33, LAMC3, RAB5B, NUMA1, CALR, CD27, MGMT, OCLN, CTNS, ZBTB7B, MCCC2, RASAL3, HSP90AA1, LIMS1, EXOSC8, ITPR1, TMEM192, IL4R, KLHL1, KIF18A, NCKAP1L, TP53, PRDM14, IFFO2, KCNS1, CLCN2, PTPRD, LIMK2, MYL2, PRKN, GNG3, LGR6, TAF8, PLCG1, COG2, DSCAM, CLTC, LYN, SEZ6L2, CORO1B, SMAD4, FAHD1, SLC23A2, SFTPD, ERBB4, RBM5, LILRB1, OSBPL5, OR51E2, CHRNA7, ZIC3, NKAIN3, H1-0, SLC25A24, SLIT2, CLIP1, KLRC1, FERMT1, PLAU, MBD4, RAB8A, HSPA2, CDK6, RPL29, E2F7, CETN3, TEX14, SEPTIN14, SLC25A44, NPR3, CTSH, DSG3, MICAL3, DOCK8, ERFE, KCNQ5, MAP2K7, GRHL2, CFD, SERPINF1, DCTN6, OR4K2, CBR1, FLVCR1, PTK2B, TREM2, ZMIZ1, RAB9A, POM121C, GABRA6, NVL, INS, SOX7, STAR, CLDN3, PFN3, NDUFV2, NLGN3, MDGA1, UBE2I, SIRT1, FBP1, KCNA4, STAT5A, MORF4L1, SACK1D, TRPV4, CXCL6, SPTBN4, PAK4, PLK3, FABP2, PLA2G2E, CGB1, DNAJA3, DNPEP, HAPLN3, VCL, LOC102724560, FBXO9, HIP1, FCN3, EIF2S2, ERCC5, PPIF, HEATR1, JAM3, VPS41, FBLN5, HLA-G, KIF18B, USP4, EDA, KLF4, LPAR3, PDPK1, TBC1D9, EEF2K, MLST8, DTX3L, EGFR, UTRN, FGF21, DDIT3, PAQR7, RAC3, SMAD5, CNTD1, CDC25C, MMD2, EXOSC3, SCN4B, FOXO1, ROCK2, STAMBP, PRKD1, PTH, FCGR1A, ELF3, SYNCRIP, NLGN2, UBQLN1, MYO5C, GEN1, INSL3, TMBIM6, FBXO2, GET4, SHROOM4, KEL, FLT3, PLA2G10, TCL1B, HIVEP2, DUSP26, OGT, PARD6A, KLHDC10, MTOR, TLE7, FEN1, OPN3, CENPS, FAT1, MAPK14, ZNF205, SDR42E2, MTA2, ELK4, NFKB1, LAMP1, LEPROTL1, HERC3, SELE, MEGF8, CMTM7, IL19, IRS1, ZNF750, MEPCE, KIFAP3, XBP1, FRMPD1, METTL16, DHX8, RXRG, KCNK7, ING2, TUBGCP2, RORA, SLC27A6, GRM5, CREBZF, CCR10, CNGB1, FFAR4, TENT4A, TGFB1, MICAL1, SGSM1, SOX4, EP300, CRYAB, ELF4, HSPA5, CLCN3, NINJ1, HSPA8, DYNLL1, TYK2, WBP2, MRPL35, GDPD5, MCM8, TIMM10B, WDFY3, DCST1, CAPN10, DYSF, CHRNB2, STING1, SLCO1B1, HLA-DRB3, SPI1, SORBS2, GIT1, RBM4B, CLCA1, DAG1, DYNC1H1, SUGT1, PI15, MYOZ1, CYP3A4, FOXD2, SNAI2, DDX4, STX1B, ICAM1, PARN, NF1, DRD1, CDK5RAP1, GATA3, MYO1G, VSNL1, MOAP1, CRKL, SORD, FOS, PARP10, NLRP3, EPHA7, CEP128, SIRT7, UQCRQ, TEK, LRRK2, KCNK17, FBXO43, CTF1, OR2I1, MT-CO3, RETN, PIK3R6, KLRC2, TSPY3, SFRP2, GFRAL, RNF10, CSF1R, GRHL3, GSK3A, LGALS4, NDN, SCN5A, MAP2K6, GPLD1, P2RX7, MYH11, ITGAM, FDFT1, CX3CL1, DTNBP1, CDK5R1, BLK, KLRK1, STX17, METAP1, IFNA17, SLC25A19, IQGAP1, FCN2, TYRO3, FXYD6, CXCL12, TGFB1I1, ITGA3, DNAH11, EFNA2, WASHC1, KCNC4, CYP27C1, HELLS, COPS8, NR1D1, SLC11A1, FADD, NAMPT, NPR2, IFNG, PRPF8, CNGA4, NFE2L2, OR52A5, OSBPL7, MMUT, VAMP3, PIBF1, SHISA5, GADD45A, ESRRB, F2RL1, GLRA2, SH3GLB1, SLC19A3, INHBA, SKAP1, IL12RB1, STAT3, HSPA1A, DPCD, RILPL1, CGAS, CLPSL2, TEKT2, SLC3A1, MYB, TRAPPC3, TRIM17, SLC9A5, SCARB1, GLUD2, GPM6A, IFT57, HOPX, NCR3, HOMER1, PRKCZ, POLR3A, LGALS9, STUB1, CCL21, TIMELESS, H2BC9, ITSN2, VTCN1, GDI1, JPH3, LARP1, CHFR, SGCE, FAM171A1, PACRG, GPER1, NCAPG, HSD17B12, NR5A2, MARCHF3, EIF3H, SLC5A6, FLCN, RBM24, CSNK2A1, NAIP, SERPINB3, LAT2, SLC22A6, PTAFR, IL23R, CRBN, GRIN2D, GATA6, INSM1, PLK2, EIF4G1, PRKACA, CHMP1B, DYNLRB1, SIRT6, NPR1, CHMP4C, JADE3, DCAF13, MAPT, DCTN5, PDK2, IFNK, CAV1, CEBPB, NLRP1, KCNA2, HCRTR1, NTN1, RUNX2, GNG11, SDHB, TGFBRAP1, DIO3, MAP3K19, SPATA13, ECT2, MRPS17, MFRP, PLCD1, TLR6, CBR4, JAGN1, DDRGK1, RPL10A, DMD, SPHK2, FER, WDR19, SOD1, SPC25, KCNA5, CYBA, FMR1, NMUR1, TUBGCP3, CTSS, PCK1, PCYT1A, LRP2, UCN, SMARCB1, PRKG1, KCNF1, PLXNA4, CEBPA, NCOR1, LILRB4, NUDT9, PKD2, DYNLT1, PSME3, NCR1, NOTO, SNRNP70, IL5RA, MOS, RYR1, CDK10, SDAD1, TBC1D21, TPD52, STX4, FCGR2B, CD4, CTSB, TAF11L9, DICER1, CCNP, PRKCE, RTN4R, DMRTA2, HMGCLL1, CD47, NHERF1, SYNJ1, INCENP, ST3GAL5, SERPINA10, PPP1R3B, CD177, LSM10, DOCK2, DPYSL5, TRMT44, SRC, DMRT1, NAPEPLD, NCSTN, FXR1, GNPNAT1, ZDHHC14, FGFRL1, RNF151, SIRT4, DDR2, RPS6KB1, TRIM46, SCNN1G, ATIC, ZFP36, CEP120, CDH2, TBC1D20, HOXA5, PPP2CB, IL1A, CSNK1A1, H4C14, SLX1A, CPS1, NOG, PSEN2, NRG3, PSEN1, UGT2B17, FOXA2, DDIT4, LRPPRC, NGF, CFAP251, FXN, IL1B, F11R, FDX1, TUBG2, TIMM8B, IGF2, SLC7A5, MBD1, MAP1S, RGS6, OR51B6, FOXO4, MRC2, OCRL, RAMP3, UTS2R, SPATA22, PAG1, MFSD1, KDR, TNF, ERP29, KCNJ2, SLC30A1, FZD5, IL4, SIX1, HRH1, GYG1, NFIA, CHRNA5, HYDIN, LMO4, NCKAP1, ENC1, NRDC, ZC3H12B, PNPLA3, GAS2, MDM2, GUCY2F, TM4SF5, EPRS1, GALNT8, HEY2, CIB1, SCARA3, TKTL1, NDFIP1, PIK3CA, TTLL1, DDT, RNF213, MRTO4, CNOT6, ZNHIT6, FKBP8, SOX14, FES, HSD11B2, SLC2A8, CHRNA3, SIX2, RAB7B, STAT2, TSPAN14, LPCAT1, HNRNPR, MAP3K20, L3MBTL3, RAP1A, STRN, TRIM15, UBE2N, PPWD1, SERPINB9, CDHR1, PRPH2, CEP135, FGF10, MAD2L2, DNAH6, PGAP1, PUS1, SOX30, COA8, CRP, RGMA

Column: peerj-13-20467-s006.xlsx-c5_go_v2023_2_Hs_symbols-Unnamed_266
Genes (650): IL6, SP1, RASA3, SLC1A1, SCN5A, SAP130, ST6GALNAC1, TRIM13, PIK3CB, DNAJC21, TEX11, DKK1, CX3CR1, NR6A1, NKX2-3, FGF10, PRSS56, PDK4, DRAXIN, COMMD1, CROCC, NUP93, TTLL3, SRPK1, ING3, DISC1, GCLC, DYRK1A, COPS5, PABIR1, CLCN4, DCP1A, PTP4A1, GATA6, NOTCH2, CHMP5, DPEP1, UFD1, MTPN, SIX4, NLRP2B, HMOX1, WNT1, TKTL2, FGF20, CUL5, IGSF9, LCE1D, UBB, ST3GAL6, GFY, DCTN6, GDF9, NKAIN4, STXBP1, METTL1, PROX1, PLA2R1, POM121L2, SDHC, FGF22, NOTCH1, FBP2, TNF, TINF2, LAX1, SLC34A1, TSPY4, UGT2B28, CEP152, INA, WBP2NL, DAND5, PXDN, CRTAM, SH2B3, RPTOR, TERB1, SMAD3, CLCN3, PPIF, CLPX, FECH, PRKN, NDFIP1, KCND1, LIN7A, TNFRSF1B, CIDEB, NR2F2, MID1, FOXO3, EXOSC4, DNAH7, TBC1D22A, CGB2, SIPA1, OPHN1, SOS1, HIVEP3, CHMP1A, PRKAR1A, NMUR2, PAQR8, NDP, EIF4G3, STC1, HABP4, EP400, PTPRO, LILRA2, SPDL1, MARCHF4, NPR2, YOD1, ZMPSTE24, DTX4, EIF4E, PLK3, PRKD2, MCEE, PML, SHANK1, SLAMF1, GRM5, KCNA3, CTPS1, ITGA2, SIRT6, SOX10, TRAPPC3L, FOXC2, PHACTR1, CHRNB2, OVOL1, DMRTB1, PPP2R1A, KCNK9, NFKBIZ, CRIPTO, MOAP1, WLS, EREG, RNF152, SMARCA5, SHH, MT-CYB, MCM9, SCX, ORAI1, KDM1A, EDEM1, SMCR8, TAF15, CFDP1, ERN1, PTK2, MAP3K10, MECP2, SLX1B, GZMA, PPP1R3C, PLK2, HERC4, RASGEF1A, MTERF4, DEFB1, P2RY1, CXCL8, SLC29A4, KASH5, CEP126, SLC25A2, HSPA5, DDRGK1, TRIM2, CNOT6L, SELENON, HOXA6, CENPX, PELI1, H2BK1, ID4, TRPC5, PSMG2, SYNJ2, MYO6, TSPAN15, RAPGEF2, RASA4, MGLL, FGFR2, RBM46, CNGB1, DYNLRB2, CD40, RNASE2, CCL22, DYNLT2, GSC, HEYL, PCYT1B, DOCK9, PRMT1, DEGS1, INSR, SRC, MRPS18A, PGLYRP2, SERPINF2, FOXD1, ELMOD2, SYAP1, RARRES2, GFAP, PDCD6, SLC2A1, WASHC2A, LRP4, NCKAP1L, KIF19, TIMM13, RYR2, CPB2, SLC23A3, CPT1A, KCNB2, OPRD1, STAT3, WNT10B, FCGR3A, RNF31, TBC1D9B, SRCIN1, CLEC6A, TARDBP, EPX, PCMTD1, MET, SDE2, SAFB, METTL3, SCN11A, KCNS2, MTA3, KLF16, PID1, IFRD1, TMEM131L, STX5, SPRY1, IL13, ITPR2, KIAA1210, THBS1, CBL, NCR3, MYH13, TRMT5, RGN, IFNL1, PSMD9, DCST2, GH1, UPF1, PRKAA1, CCNT1, LRRC8A, LIN28A, IL4I1, NMD3, CCAR2, FGF18, MEAK7, CFAP100, PLG, JARID2, GLUL, ITGA4, MYO1G, ZNF335, UTS2B, DENND10, EIF6, TUBGCP2, SNRPA, RAC1, VAMP7, CDK11A, KALRN, NTNG1, CIB1, TFRC, GRM1, IL1A, CSMD3, HIP1R, GDNF, STAT4, MAP3K2, PSIP1, SLC30A10, F2, LRG1, GJA8, VEGFA, SLC11A2, FRS2, HRH2, RNF112, NPHP3, ITGB2, LCA5, SACM1L, CTHRC1, CLCA2, PSKH1, HAX1, STK10, CD36, FAM107A, CHMP2A, RGS7, TOP2A, E2F8, CSNK2A2, SIAH1, PI16, NBN, WDR45, GLRA3, NFKBIB, UCN3, FDPS, CREM, IL1B, CDHR2, MARK4, FAM8A1, MIIP, LHB, RABAC1, STARD3, ISLR2, PRKCH, NFATC1, CHRNA6, POLR3B, CFH, JPH4, TEKT3, SLCO1C1, EGF, IRS2, RUFY3, SFTPA1, PPP1CA, SLC35G1, CXCL13, SLC30A9, NAPRT, NUP107, KCNG1, DMRT2, TAF12, SMOC2, BLM, FOSL1, SPP1, SPI1, SORT1, ATP1A2, PAFAH1B1, FBXW11, HAPLN4, NLGN4X, DCUN1D3, DOCK8, FOXP1, CNGB3, ZNF217, PAK5, CD209, TSKU, FKBP4, SDR9C7, FCHSD1, GALNT9, FCGR2B, HES1, PLCD3, MRAS, H4C15, SGSM2, ICAM1, KLHDC1, DSCAML1, WDR24, RIT2, KITLG, EFNA1, MTCH1, CLIP3, VAMP2, INO80, TIGAR, TRAF3IP2, DOCK7, TEX101, SYNJ2BP, TPST1, DNAH5, OPN4, SLC6A12, OR52B2, TIMM9, DUSP10, MBLAC1, GIT1, RAPSN, LOC102723407, MAP3K5, KCNE1, MBLAC2, PFN4, FGFR3, NIN, MAPK8IP2, OR51D1, SHB, CSDE1, HCN3, CEP57, FXR2, IFNA2, KCNA5, FZD8, CTSK, EPHA8, IGF2, PCK2, PRKCE, PRKACG, NEB, GAS6, EIF4A3, HPCA, MFSD12, NPY1R, SLC9A6, FARP1, DDX1, SELL, MORF4L2, RANGRF, RPL34, GRTP1, NDE1, HNRNPU, OSBPL8, HSPA8, DUOX1, EMX1, MAD1L1, SFN, HOXA2, SELENOI, PRP4K, MAGEA2, FCN3, MBD2, OR4F3, PLA2G1B, PACC1, PALLD, CEBPB, FBXO5, CYLD, HUWE1, EXOSC9, LHCGR, CYP3A5, DYNLT1, NDNF, FNIP1, H2AX, MPV17, CFL1, COG3, MYB, IER3, LARGE1, TUBGCP4, CLU, SH2D3C, PTGS2, INTU, CYP2A13, FLII, DNAJB9, CHRNA4, RAET1E, DPY19L2, LSM11, SOST, DAW1, NDFIP2, HENMT1, KCNS1, KLK1, SERPING1, CFAP43, PLOD3, IL1RN, SLC3A2, GPR15LG, MAP2K7, PLA2G2F, RBM5, GABRB1, TUBGCP3, PARP16, SLC11A1, CDK1, PARD6B, UBE2S, YWHAG, CDK7, SERPINA11, SMARCC1, HMGA2, SMAP1, PSEN1, KLHL15, HSD17B4, FASN, NRP1, PTEN, G6PD, FLT4, MMP14, H6PD, NCF1, FLCN, CDH3, CD5, TNFRSF14, SUPT6H, NIPBL, FBXO21, PUS7, WDR37, CSNK1D, CMTM8, IL25, IGF1, OR2J1, COPS9, KLRC3, FGF16, LGALS9C, CBR4, STX2, GUK1, RAB5C, KCNK4, EEA1, DRD2, MFF, DYNC2LI1, FERD3L, LAMP3, CUTC, GRAMD4, MYL3, ZDHHC15, HLA-DRB4, FZD7, H3-3A, HCRTR2, TMEM230, CD40LG, PRLHR, MYC, SIL1, FABP3, TFAP2A, SLC38A1, SOX9, SUMO1, CLDN4, LRRC49, KLHL14, NCAPG2, PLA2G3, RPL11, NFKBIA, GNG12, SUGT1, LARP1B, FBLN7, MYOZ2, DSG4, HSD17B1, LGALS9, PRKX, LACC1, CAPN3, CCR2, ENKD1, TMEM14B, RBM7, LILRB2, TGFB3, MAL2, MRPL36, SPC24, OR4K3, MAP2, EDAR, FOXD3, ESRRG, MSX2, ERBB2, EXPH5, CAMK2D, SLC25A1, KLRC2, STING1, LPCAT2, ZC3H12C, HSPA1A, USP15, FERMT2, WHRN, GOPC, FOXA3, PRNP, DIS3, GNPTAB, JAK2, SMO, FAT1, HSPA1B, MOV10L1, LIPA, CDKAL1, CDK5R2, LRTM1, ELL

Column: peerj-13-20467-s006.xlsx-c5_go_v2023_2_Hs_symbols-Unnamed_267
Genes (654): FGFR3, CDK11B, HOXA7, TAB1, PPP2R5A, MYD88, CHRNA7, FER1L5, DMRTC2, FAS, SOS2, SLC2A1, SMG1, RASA4B, SLCO4A1, POT1, PSME4, CDC20, OR51E1, HAND1, GAA, HSPA1B, EME1, DYNLT4, SOX9, DSP, STX3, CX3CL1, EPC1, RBM8A, PUS7L, OSBP, FNIP1, CEBPE, FHL1, KCNA4, RASGEF1B, H4C16, PSMD10, NOL3, LPAR1, DPP4, CEP131, KLRC3, OR52B4, DKK4, FGF18, FXYD5, KCNMA1, DYNLT3, KLHL31, PNLDC1, KLHL25, MIP, MEX3D, DENND2B, ZC3H12D, FABP4, RAP1A, CBS, PI3, ROMO1, HFE, NDRG1, CEP164, FOXK1, TMEM184A, DNM1L, MRPL37, PDGFB, FBP1, SCN7A, FOS, CORO1A, CNTROB, CRLF3, EPHB1, MAP3K1, MYH14, PARVA, NCR3LG1, CSNK1A1, FLNA, PAK1, RWDD3, CST3, PLXND1, FHIT, IFT140, CGB3, MAGEA2B, GLMN, DDX3X, SLC25A21, CXCL8, KIFC3, CUTC, RABEPK, EMX2, SHH, LCTL, PSMC4, PARD6G, GABRD, HBEGF, SLC25A1, NECTIN1, PTH, FBN1, DRD5, CFAP73, CSNK1E, SLC23A2, NT5C, XBP1, TRMT6, PLPP3, TSPY8, UBE2V1, WDR47, SPSB4, SPC25, TOP3B, NPY4R2, INSRR, COG4, RYR3, TSPAN33, PHB1, NMT1, GPER1, BMP2K, SRPK2, CSNK1D, LBX1, SLIT2, KLHL17, PTEN, RNASE3, JSRP1, CHST2, HLF, CHRNA5, METTL14, GFRA3, WNT1, PTP4A2, SLC12A5, IQCF1, EIF4A1, INCENP, NR4A1, NLGN4Y, SFRP1, PANO1, PTGER4, CNIH1, FOXF1, SMO, SLC6A13, PRKAG2, HDGF, HSPA9, MCMBP, FOXD4, FCHO2, FAP, SERPINA12, HSPA1A, VPS35, GGN, GRPEL1, MYO9A, NFKBIZ, CIT, RPL6, SELP, IST1, MTMR9, DRD1, SLC25A10, HSBP1, UBXN2B, LLGL1, MYL4, FEZF1, CEP162, MRE11, KCNS3, G6PD, LIN28B, DNAAF1, CDHR3, CHMP6, SLC12A1, CEP83, MYO1H, NRF1, P2RY12, TGFBR1, MICOS10-NBL1, FGF21, HRURF, SLC39A8, CFHR1, PHLPP2, FFAR3, SLC8A1, KCNA2, SEC14L2, EDEM2, KDM3A, FBXO24, SDHD, NEB, GGA1, SAP30, PSKH1, CLCN5, NKX3-1, SYVN1, MYO7A, SHB, TARDBP, CCR3, HRAS, LAG3, IL4I1, CXCL12, DNAI1, CLNS1A, MAP6, PTPN22, FEM1A, CDK8, TBC1D22B, PIEZO1, RASGRP1, CCDC3, IL1B, WASHC2C, SIRT1, MBD3, MRPS18B, WDR45, SGSM3, FCSK, LPCAT3, TP73, VAMP8, POLR3C, NTNG2, IMMP2L, SLC35D3, SESTD1, CLCN4, FTO, MARCHF5, TRPV1, CLIP3, HABP4, CCL23, EP300, GALNTL5, NEBL, LRP2, TOMM20, P2RY6, NLRP3, LHCGR, FSHB, KLRD1, LRRC8E, UNC93B1, FXYD7, IRX1, PDPK1, PRMT5, CNN2, TWSG1, HOXD10, CLDN3, IFNW1, P4HB, WNT10A, RRM1, CPNE1, FBXW5, UNC13A, OR2J2, TIMM17A, MT-ND1, RPL14, IHH, TMEM39A, PMPCA, PLA2G4A, PPP1R1B, SPRY2, NUP133, SERPING1, RNF157, NKX2-2, TELO2, DOK7, PIK3CD, STXBP5, CDO1, SDE2, PSG9, LZTS2, GNPTG, PIK3CB, UBE2M, ID2, MLLT11, LILRA5, NTN1, NLRP12, PLCD4, CMTM1, CORO1C, UGT2B4, STOM, PCSK1, IL13RA2, H2BN1, GNG13, TUBGCP3, GTF2F1, HSPA8, IL6R, HACD2, ZNF219, MFSD2A, DCP1B, GSK3A, TEKT4, IL27, DNAJC24, GNMT, DKC1, CFAP107, DDX17, RYBP, DPYSL5, PLEKHA1, MAVS, ZBED6, SHARPIN, SOX6, NRARP, OPN5, HRH3, SWAP70, TNFRSF10A, HASPIN, MXD1, KAT5, PLA2G2C, CLDN5, HSPA5, PRKCQ, FKTN, STBD1, EZR, RBM6, MICALL2, TP53, ERP29, PRKD1, TANK, PSEN1, TFPI, CFAP44, TRIM21, MAPT, POU4F2, GLRB, MFSD8, NCKAP1L, PTBP2, PRKRIP1, LRP5, SERBP1, HCN4, QSOX1, FLOT1, TUBGCP5, STARD3NL, GART, TGFB3, LOC102724971, SBF1, ETF1, FBXO6, NCAPH, MCTP1, TEX19, RGS14, SYT11, GJA1, F3, KLHDC10, DUS2, SAFB2, SLC4A1, TERB2, CSDE1, MID1IP1, SMCR8, FDX1, RHBDD1, LMBR1L, EIF4EBP1, SLC39A14, NFYB, VMP1, FBLN5, NOTUM, TMEM161A, CCNT2, RHOG, COPS9, MGARP, ELANE, MAP3K9, TAF13, ST6GAL1, CNOT1, GPR31, NFE2L2, MPG, CNIH2, LILRB4, RGS8, WDR77, CDK6, CHMP1B, LMAN1, TBCD, CXCL9, RYK, EMG1, NECTIN2, KLF2, KLK10, OVOL2, FGF23, EGFR, DUSP12, ATP1B1, PCGF3, PTN, SNRPA1, CYP2A6, S1PR1, NDST1, MCAT, CHRND, HMX2, MCM2, CD40LG, NAXD, ITGA5, TPST2, MYPN, DEGS2, PLA2G3, KCND2, LRTM2, LAMTOR5, KCNA6, E2F1, ROR1, RAET1G, DBH, TUBGCP4, LARP4B, CFL1, INO80B, SLC9A7, CDK5RAP1, NAXE, SVBP, OGT, FN3K, MTCL1, CTPS2, EEF2, MAP3K20, ITGAL, CPT1B, FGR, MYBBP1A, EXOSC5, CHAMP1, FER, WDR45B, TNXB, REM1, FYRD1, INHA, CAMLG, PGLYRP3, CARTPT, NEIL1, CASQ1, IAPP, FARP1, DEUP1, TNFRSF1B, HHEX, GHR, PRLR, DCN, KCNG2, PDCD6, NDFIP1, PPP2R1A, TMEM25, HEPHL1, PAK6, GRM2, DUOX2, IER3, NKX2-5, CCT2, KANK1, RAC2, FOSL2, PEBP1, ZDHHC18, RBM47, STX6, H3-3B, NFAT5, EEF2K, NUDCD3, SPEF1, SWSAP1, DDOST, USP37, SLC14A1, DMD, PROX1, SMAD2, LNPK, CYP3A7, SNCA, KCNK5, IL4R, OR4K5, STK33, STAM, SPN, HMOX1, SLC51A, STK11, MAP3K11, ZBED3, SRARP, MAFB, CDH5, SERAC1, PATL1, NDEL1, MEF2C, PPP1R3D, DYNLT2B, PTPN11, EIF4E, MPV17L, CYP19A1, DDB1, DEFB124, SMARCC2, SLC27A2, PARP9, ERO1A, JMJD8, LILRB1, SLC7A1, FGF19, SREBF2, LCA5L, P2RX1, IFNA21, GBA1, VSTM4, CD55, MORC3, EFNA2, PTPRS, KAT7, CSF1, DDHD2, PRKCA, LBP, TRAPPC4, ZP3, MPDZ, HERC5, FCHSD2, VEGFA, SYNDIG1, EIF5A2, CD22, CD38, ING4, FOXP3, ETS1, TTLL8, DNAH8, SIRT2, SLX4, CHMP2B, RUNDC3A, DSG1, MAD1L1, TXLNA, JAG1, GATA4, SIRT6, SH3BGRL3, FCRL3, RAB6A, SOX4, ERRFI1, ITPR3, MTFMT, CUBN, IGF2BP1, HLA-DRB5, CTNNB1, SLC2A4, FARS2, MUC12, FNIP2, SNAI1, KCNS2, HSD17B10, ECE1, EMILIN1, CSF2, TMEM170B, GCLM, LGMN, KIF1A, DPEP2, SFTPA2, VHL, STAT5B, GSC2
